Source: Rummagene, which extracts columns of genes from supplementary tables. Genes are given as human symbols even where the study used another organism, and not in the table's order.

Genes (6): FOS, JUN, EGR1, GAPDH, HSPB8, PDK4
Column: 1479-5876-8-46.nxml--Gene
Caption: stress including oxidative stress, and the regulation of cell death was also observed (Table **4**)  Genes up- or down-regulated in IPC patients compared to control patients at 1 hour into surgery (t = 1)EGR1MYCFOSIER2JUNCATGSTT1SQSTM1DNAJB6HSPB8BNIP1BCORCASP8CASP7UCP3PDK4

Genes (7): PDK4, TIMM10, COX18, BNIP1, COX11, UCP3, MRPL43
Column: 1479-5876-8-46.nxml--Symbol

Genes (16): JUN, FOS, CASP8, EGR1, MYC, BNIP1, PDK4, CAT, BCOR, HSPB8, GSTT1, IER2, DNAJB6, UCP3, CASP7, SQSTM1
Column: 1479-5876-8-46.nxml--Gene_symbol

Paper: PMC2876069
